Source: Rummagene, which extracts columns of genes from supplementary tables. Genes are given as human symbols even where the study used another organism, and not in the table's order.

Genes (10): MAP2, STMN2, NEUROG2, NLGN1, ELAVL4, NEUROD1, ASCL1, DCX, ELAVL3, GAP43
Column: 41467_2025_61881_MOESM1_ESM.pdf-0-Gene_Symbol; 41467_2025_61881_MOESM1_ESM.pdf-1-Gene_Symbol; 41467_2025_61881_MOESM2_ESM.pdf-0-Gene_Symbol; 41467_2025_61881_MOESM2_ESM.pdf-1-Gene_Symbol

Paper: PMC12259971
